Paper: PMC6102223
Gene lists read by software from the paper's tables and supplementary files (Rummagene). Names were converted to human gene symbols, whatever the organism studied; row order is not kept.

Column: 41467_2018_5784_MOESM6_ESM.xlsx-summary_-_all_upregulated-Cl2; 41467_2018_5784_MOESM6_ESM.xlsx-cl2-Unnamed_0
Caption: change < −1.5; p value < 10−8) compared to unstimulated pDCs in Cl1 (Fig. **4**)  Supplementary Data 3
Genes (128): HSP90AA1, HMOX1, SAT1, SLAMF7, EHD1, ICAM1, SPIB, REL, IL10RA, ZC3H12A, GPR183, NFKB1, NFKBIZ, ZFP36, KDM6B, NFE2L2, PPP1R15A, SRC, PMEPA1, INTS6, FBXO30, JUNB, FLNA, SOCS3, COXFA4L3, PDGFB, ID1, SLC43A3, DNAJA1, LTB, HSPA1B, CXCL8, VMP1, NFATC1, NINJ1, PSMD5, TEX14, SKI, SERPINB9, HSPA1A, DUSP2, CYB5D1, TUBB4B, CD83, HSP90AB1, DUSP5, PRDX1, IL1B, AKT1S1, IGLL5, ALG2, BAIAP2, CDKN1A, NFKB2, LTA, ZFP36L1, TNFAIP3, HSPB1, BTG2, NR4A1, GADD45B, RGS16, PFKFB3, HSPA8, SLC12A7, DNAJB1, ATF3, MKNK2, CCR7, ARF4, SQSTM1, CXCL1, EDEM1, LITAF, FSCN1, TNFRSF18, ID2, NR4A3, DYNLL1, WNT10A, RGS1, TNFAIP2, SRGN, C6orf62, CREM, ING1, NECTIN1, DNASE1L3, TRIP10, CCL4, BIRC3, FTL, VASH2, PPIF, CCL3, AHR, MARCKSL1, JOSD1, RNF19B, HSPH1, SEMA7A, TNIP1, IER5, PMAIP1, PLAU, LDLRAD4, SKIL, BCL2A1, BCL2L11, TNF, BAZ1A, TAMALIN, TRAF1, BIRC2, DNAJA4, MPEG1, IL2RA, PLEK, RUNX3, NFKBID, PEA15, DNAJB9, CDCA4, MARCKS, GPR132, NFKBIA, IL21R, CXCL3

Column: 41467_2018_5784_MOESM6_ESM.xlsx-summary_-_all_upregulated-Cl3; 41467_2018_5784_MOESM6_ESM.xlsx-cl3-Unnamed_0
Caption: change < −1.5; p value < 10−8) compared to unstimulated pDCs in Cl1 (Fig. **4**)  Supplementary Data 3
Genes (146): ZFP36, PTGER4, NFATC1, FKBP4, TNFAIP2, REL, ID2, GPR183, SRGN, TNFRSF18, AHSA1, HSPE1, DNAJA1, BAIAP2, RAB21, ICAM1, MARCKS, HSP90AA1, TNF, TRAF1, BCL2A1, DNAJB4, INTS6, PHLDA2, DNAJA4, SLAMF7, SPIB, CD40, BAZ1A, DUSP2, DNAJB1, GCLM, HMOX1, IGLL5, NFAT5, DYNLL1, HSP90AB1, SAT1, FLNA, NR4A1, ELL2, TXN, XIRP1, BCL2L11, CXCL1, LTA, HSPA1A, IL10RA, MPEG1, DNASE1L3, ATF3, HSPA8, SDCBP, GADD45B, PLEK, PSMD5, LDLRAD4, HNRNPC, RGS16, CDKN1A, PIM2, MKNK2, BIRC2, CDCA4, SLC43A3, CXCL8, JUNB, HSPH1, PMEPA1, PEA15, SERPINB9, NUP62, C6orf62, NFKBIZ, AKT1S1, EHD1, NFKBIA, WNT10A, RHEX, SOCS3, DUSP5, DNAJB9, SEMA7A, GPR132, TNFAIP3, ZC3H12A, IL2RA, IER5, NEK8, EDEM1, AHR, CCR7, NR4A3, RUNX3, TEX14, PPP1R10, PMAIP1, VMP1, BTG2, TUBB4B, PPIF, SKIL, HSPD1, TXNRD1, STIP1, NFKBID, SRXN1, SRC, SLC12A7, FTL, MARCKSL1, LMNA, NFKB2, TNIP1, LRIF1, ECE1, KDM6B, JOSD1, CCL4, CYB5D1, PKM, PHF19, NECTIN1, NFE2L2, PRDX1, HSPA1B, EMP3, CCL3, PPP1R15A, HIVEP2, PLAU, NINJ1, FBXO30, RAB29, NFKB1, BIRC3, CD83, FSCN1, ALG2, SQSTM1, HSPB1, MGLL, PFKFB3, CREM, IL21R, PDGFB

Column: 41467_2018_5784_MOESM6_ESM.xlsx-summary_-_all_upregulated-Cl4; 41467_2018_5784_MOESM6_ESM.xlsx-cl4-Unnamed_0
Caption: change < −1.5; p value < 10−8) compared to unstimulated pDCs in Cl1 (Fig. **4**)  Supplementary Data 3
Genes (165): CXCL8, ATF3, TFEC, NINJ1, DNAJB9, HSP90AA1, NFKB2, ECE1, HNRNPU, CYTIP, LTA, INHBA, PTGER4, GCLM, PSMD5, SQSTM1, GPR183, SLC43A3, CRIM1, C6orf62, TXNRD1, CXCL1, AKT1S1, EZR, BCL2L11, NFKB1, LDLRAD4, B4GALT5, ELL2, GPR132, MPEG1, RUNX3, ALG2, DUSP5, INTS6, AHR, TNFAIP2, PDGFB, IL21R, MALT1, PPP1R15A, TRAF1, NR4A1, HSPD1, CCL5, COXFA4L3, EDEM1, HSP90AB1, CD40, TALDO1, HNRNPC, FTL, CYRIA, NFKBIA, XIRP1, PKM, FOXP1, PPP1R10, SDCBP, HSPA1A, HIVEP3, CDKN1A, RAB29, VIM, TES, SLC12A7, IER5, NFKBIZ, PHLDA2, NFAT5, CD83, VMP1, MAP3K8, IFIT2, BCL2L1, IGLL5, BIRC3, HSPA1B, ASF1A, SRGN, FSCN1, B3GNT5, CDCA4, PLAU, DNTTIP2, PLEK, TOP1, SAT1, CXCL3, DUSP6, NFE2L2, IFNB1, ARL8B, MARCKS, SLAMF7, NABP1, GADD45A, RHEX, IL2RA, RAB21, GLA, CCL4, SERPINB9, PIM2, SRXN1, CD44, CYB5D1, PMEPA1, BIRC2, TXN, HSPH1, TNFAIP8, TNFAIP3, PMAIP1, GCLC, ZC3H12A, HIVEP2, BCL2A1, PFKFB3, SPRED2, SCARA5, JOSD1, PHF19, TEX14, NR4A3, IL1B, BAZ1A, REL, DNAJA4, CALCRL, MARCKSL1, SLC7A11, CCR7, INSIG1, MCM5, GADD45B, HBA1, MAFG, SKIL, EHD1, DNAJB4, DENND4A, DUSP2, PIKFYVE, TNF, STAT5A, ID2, HSPA8, CCL3, HMOX1, PRDX1, MGLL, PEA15, KDM6B, FLNA, CREM, DENND5A, LMNA, TRIB1, FBXO30, TNFSF9, CXCL2, SRC, LPXN, HSPB1

Column: 41467_2018_5784_MOESM6_ESM.xlsx-summary_-_all_upregulated-Cl5; 41467_2018_5784_MOESM6_ESM.xlsx-cl5-Unnamed_0
Caption: change < −1.5; p value < 10−8) compared to unstimulated pDCs in Cl1 (Fig. **4**)  Supplementary Data 3
Genes (75): SKIL, PSMD5, SQSTM1, MPEG1, ECE1, PLEK, HIVEP2, REL, HSP90AA1, NINJ1, IFIT2, TXN, IFIT3, AHR, BCL2A1, GPR34, PFKFB3, LTA, FBXO30, IFNB1, TNFAIP8, HMOX1, EHD1, CDCA4, HSPA8, NFKB2, IFNA16, SAT1, TXNRD1, NFKBIZ, NFKB1, CDKN1A, CCL3, BCL2L11, GPR183, ATF3, ID2, RHEX, PMAIP1, PPP1R15A, PTGER4, HSPH1, ZFP36L1, CALCRL, IFNA2, IL1B, IGLL5, SLC12A7, CCL4, SRGN, TNF, HSPA1A, BIRC3, SERPINB9, TNFAIP2, SLC43A3, NABP1, CCR7, CD83, NR4A3, SLAMF7, DUSP5, FTL, CD40, LDLRAD4, SLC7A11, MARCKS, NFE2L2, TRAF1, CXCL3, HSP90AB1, DNAJB4, NFKBIA, CXCL8, CCL5

Column: 41467_2018_5784_MOESM6_ESM.xlsx-summary_-_all_upregulated-Cl6; 41467_2018_5784_MOESM6_ESM.xlsx-GO_input_-_clX_vs_cl1_-_TOP50-Cl6; 41467_2018_5784_MOESM6_ESM.xlsx-cl6-Unnamed_0
Caption: change < −1.5; p value < 10−8) compared to unstimulated pDCs in Cl1 (Fig. **4**)  Supplementary Data 3
Genes (33): RGS2, IER3, HES1, CXCL8, DNAJA4, CCL4, DUSP2, IER2, NFKBIA, HSP90AA1, C12orf57, UBB, DUSP5, HSPA6, DNAJB1, HSPA1A, ZFP36, HSPH1, JUN, FOSB, ATF3, RGS1, CXCL3, GPR183, HSPB1, PPP1R15A, HSPA8, NR4A2, FOS, HSPA1B, EGR1, HSP90AB1, NR4A1

Column: 41467_2018_5784_MOESM6_ESM.xlsx-summary_-_all_upregulated-Cl7; 41467_2018_5784_MOESM6_ESM.xlsx-GO_input_-_clX_vs_cl1_-_TOP50-Cl7; 41467_2018_5784_MOESM6_ESM.xlsx-cl7-Unnamed_0
Caption: change < −1.5; p value < 10−8) compared to unstimulated pDCs in Cl1 (Fig. **4**)  Supplementary Data 3
Genes (15): MAB21L3, CFLAR, ZNF471, SP100, ASTN2, TMEM212, HSPA1A, CCL4, ZNF480, ODF2L, DDHD1, POTEM, XAF1, F5, USP33

Column: 41467_2018_5784_MOESM6_ESM.xlsx-summary_-_all_upregulated-Cl8; 41467_2018_5784_MOESM6_ESM.xlsx-GO_input_-_clX_vs_cl1_-_TOP50-Cl8; 41467_2018_5784_MOESM6_ESM.xlsx-cl8-Unnamed_0
Caption: change < −1.5; p value < 10−8) compared to unstimulated pDCs in Cl1 (Fig. **4**)  Supplementary Data 3
Genes (39): SLC12A7, TNFAIP3, HSP90AA1, PPP1R15A, CDKN1A, DUSP5, ID2, NINJ1, LDLRAD4, ZFP36, PMAIP1, BIRC3, NR4A1, CXCL8, TXN, NFKB1, BCL2A1, CCR7, CXCL2, NR4A3, HSPA8, DUSP6, DUSP2, FOSB, CD83, CCL4, PDGFB, KDM6B, VIM, HSPA1A, GPR183, PLAU, HSPH1, SKIL, PMEPA1, SQSTM1, SRGN, NFKBIA, CCL3

Column: 41467_2018_5784_MOESM6_ESM.xlsx-GO_input_-_clX_vs_cl1_-_TOP50-Cl2
Caption: change < −1.5; p value < 10−8) compared to unstimulated pDCs in Cl1 (Fig. **4**)  Supplementary Data 3
Genes (48): NINJ1, DNAJB1, DUSP2, ATF3, CYB5D1, CDKN1A, RGS16, PFKFB3, PDGFB, SKIL, CCR7, ZFP36, NR4A3, HSPA1A, SPIB, HSPH1, SRGN, HSPA1B, TNFAIP2, ID2, PPP1R15A, IGLL5, PMAIP1, BCL2A1, NR4A1, GPR183, TNF, PMEPA1, SQSTM1, NFKB2, JUNB, CD83, HSPA8, CCL3, GADD45B, NFKBIA, KDM6B, BTG2, TNFRSF18, BIRC3, CXCL8, SLC12A7, IER5, LTA, CCL4, SLC43A3, NFKB1, EHD1

Column: 41467_2018_5784_MOESM6_ESM.xlsx-GO_input_-_clX_vs_cl1_-_TOP50-Cl3
Caption: change < −1.5; p value < 10−8) compared to unstimulated pDCs in Cl1 (Fig. **4**)  Supplementary Data 3
Genes (48): XIRP1, SKIL, SLC12A7, CDKN1A, SQSTM1, DUSP5, CCL3, EHD1, HSPA8, SLC43A3, DNAJB1, GPR183, SRGN, PDGFB, NR4A3, NINJ1, NFKB2, IER5, TNFAIP2, NFKBIA, CXCL8, HSPA1B, HSP90AA1, ATF3, FTL, CD83, KDM6B, CCL4, HSPA1A, HMOX1, BIRC3, DNAJA4, TNF, TRAF1, MARCKS, IGLL5, ID2, HSP90AB1, SLAMF7, NR4A1, PMAIP1, CYB5D1, HSPB1, NFKB1, CCR7, BCL2A1, HSPH1, DUSP2

Column: 41467_2018_5784_MOESM6_ESM.xlsx-GO_input_-_clX_vs_cl1_-_TOP50-Cl4
Caption: change < −1.5; p value < 10−8) compared to unstimulated pDCs in Cl1 (Fig. **4**)  Supplementary Data 3
Genes (47): KDM6B, FBXO30, TXN, FSCN1, HSPA1A, CXCL3, GPR183, HBA1, SRXN1, TRAF1, NR4A3, CD83, SRGN, CCR7, ID2, CXCL2, CXCL1, NINJ1, MARCKS, HSP90AA1, TNF, CCL3, HMOX1, CCL4, CDCA4, CD40, SLAMF7, LTA, PMAIP1, IL2RA, AHR, FTL, SQSTM1, IFIT2, PRDX1, COXFA4L3, NFKB1, ATF3, TNFAIP2, BIRC3, HSPA1B, PSMD5, SLC12A7, DNAJB4, HSPA8, BCL2A1, CXCL8

Column: 41467_2018_5784_MOESM6_ESM.xlsx-GO_input_-_clX_vs_cl1_-_TOP50-Cl5
Caption: change < −1.5; p value < 10−8) compared to unstimulated pDCs in Cl1 (Fig. **4**)  Supplementary Data 3
Genes (47): CCL4, TXN, FTL, HSP90AA1, IFIT3, CCL3, HMOX1, IFNA16, BIRC3, NINJ1, ECE1, IFNA2, GPR34, PPP1R15A, SLAMF7, CD83, HIVEP2, IFIT2, NR4A3, SRGN, CCL5, ATF3, SLC12A7, ID2, TNFAIP8, CCR7, BCL2A1, FBXO30, CXCL3, HSPA8, LTA, NFKB1, SQSTM1, IL1B, IFNB1, CD40, SLC43A3, TNFAIP2, PMAIP1, TNF, HSPH1, HSPA1A, CXCL8, DNAJB4, MARCKS, CALCRL, CDCA4

Column: 41467_2018_5784_MOESM6_ESM.xlsx-cl5_vs_all_other_cl-Unnamed_0
Caption: change < −1.5; p value < 10−8) compared to unstimulated pDCs in Cl1 (Fig. **4**)  Supplementary Data 3
Genes (20): IFNA2, TXN, GPR34, IFNB1, IFNA16, IFIT3, CCR7, CD40, TNF, SLC7A11, BCL2A1, SLAMF7, IFIT2, CCL4, ZFP36L1, PMAIP1, SRGN, TNFAIP8, CCL3, LTA

Column: 41467_2018_5784_MOESM7_ESM.xlsx-cl2-Unnamed_0
Caption: Supplementary Data 4
Genes (14): KLF6, LYZ, CDKN2D, ZFP36L2, RUNX2, UBE2J1, TXNIP, FOS, BCL11A, FCER1G, TNFRSF21, CBX4, USP24, SERTAD2

Column: 41467_2018_5784_MOESM7_ESM.xlsx-cl3-Unnamed_0
Caption: Supplementary Data 4
Genes (18): CELF2, DERL3, CDKN2D, BCL11A, TXNIP, UBE2J1, KCTD5, PFKFB2, FOS, CD4, SERTAD2, RGS2, CBX4, CYTH4, LYZ, ZFP36L2, JCHAIN, MAPKAPK2

Column: 41467_2018_5784_MOESM7_ESM.xlsx-cl4-Unnamed_0
Caption: Supplementary Data 4
Genes (30): ITM2C, CD4, BCL11A, SEPTIN9, FOS, USP24, CBX4, JCHAIN, KCTD5, UGCG, DERL3, CIRBP, RUNX2, PRKCB, VAMP2, UBE2J1, GRB2, LYZ, TNFRSF21, CYTH4, ZFP36L2, SERPINF1, CD37, CCDC69, RGS2, CD2AP, TXNIP, NGLY1, MAPKAPK2, CDKN2D
